Paper: PMC4992660
Gene lists read by software from the paper's tables and supplementary files (Rummagene). Names were converted to human gene symbols, whatever the organism studied; row order is not kept.

Column: v1.xml-Table_2-Gene
Genes (18): C16orf90 CDH18 CDKL2 FLNA FOXA2 GCK INSC MAP2K5 MAST1 NEUROG1 PRDM13 PRTFDC1 PSD RBFOX3 SLC25A20 SPMIP5 TNXB ZFR2
